Paper: PMC5752630
Gene lists read by software from the paper's tables and supplementary files (Rummagene). Names were converted to human gene symbols, whatever the organism studied; row order is not kept.

Column: v1.xml-Table_2-Gene_symbol
Genes (19): SPARC, COL3A1, MT2A, COL1A1, COL1A2, ACAN, COMP, CHAD, CYTL1, CLEC3A, MGP, CCN2, COL2A1, FN1, BGLAP, FMOD, DCN, UBC, BGN

Column: v1.xml-Table_3-Gene_symbol
Genes (16): MMP1, ITIH5, MYH11, CYTL1, COCH, FGL2, POSTN, IGF1, VWF, ADRA2A, PTGFR, ITGB4, PDLIM1, SCN2A, CHRNA3, ACTA2
